Paper: PMC9597514 (part 2 of 3)
Source: Rummagene, which extracts columns of genes from supplementary tables. Genes are given as human symbols even where the study used another organism, and not in the table's order.

Column: mmc4.xlsx-Annotation-Unnamed_1
Caption: the NCBI BioProject database under accession number PRJNA841835. Additional Supplemental Items (Tables S1, S2, **S3**)  Table S3. Metascape analysis of DEGs in A549-ORF7a and A549-ORF7b cells, related to Figure 3
Genes (1252): A1BG A1CF ABAT ABCA1 ABCA10 ABCA12 ABCA4 ABCB1 ABCB5 ABCB6 ABCG1 ABCG2 ABLIM3 ACADL ACKR3 ACSL5 ACSS3 ACTL8 ACVRL1 ADAM12 ADAMTS12 ADAMTS16 ADAMTS9 ADAMTSL3 ADCY1 ADGRD1 ADGRE1 ADGRE2 ADGRF3 ADGRG1 ADGRG5 ADH1C ADH6 ADIPOR2 ADM2 ADPRH ADRA2A ADRB1 AFAP1L2 AFF3 AGBL2 AGBL3 AGFG2 AGR3 AGT AGTR1 AKAP17A AKAP19 AKR1C4 ALDH1L1 ALDOC ALKBH6 ALS2CL AMN AMOTL1 ANGPTL4 ANK1 ANK3 ANKRD1 ANKRD2 ANKRD22 ANKRD30A ANKRD30B ANKRD33B ANKRD34A ANKRD61 ANO1 ANO9 ANXA10 ANXA8L1 APBB1IP APOD AQP3 AQP7 ARHGAP20 ARHGAP27 ARHGAP31 ARHGAP8 ARHGDIB ARHGEF2 ARHGEF35 ARHGEF4 ARHGEF5 ARHGEF6 ARID3B ARID5B ARL10 ARMCX1 ARRB1 ARSG ARSI ARX ASB14 ASB4 ASNS ASPDH ATOH8 ATP2C2 ATRNL1 AURKC AXIN2 B3GALNT1 B3GNT7 B4GALNT2 BAAT BACC1 BANP BARX1 BATF2 BCAS1 BCL2L11 BCL6 BICDL1 BIN2 BMP2 BMP3 BMP7 BNC1 BNC2 BPIFB1 BRINP1 BTBD7 BTG2 C10orf90 C15orf62 C1GALT1C1L C1orf116 C1orf21 C2CD4C C2orf72 C3orf80 C4BPB C5 C5AR2 C6orf141 C8orf34 C8orf48 C9orf152 CA13 CA2 CA9 CACNA1D CACNG6 CACNG7 CADPS2 CALB2 CALHM2 CAMK2A CAMKK1 CAPN8 CARD14 CARMIL3 CASTOR1 CATSPER1 CAVIN2 CAVIN3 CBLN2 CCDC178 CCDC181 CCDC198 CCDC87 CCL26 CCN2 CCN3 CCN4 CCNB3 CCNG2 CCSER1 CD163L1 CD24 CD302 CD40 CD7 CD82 CDH10 CDH16 CDH17 CDH19 CDH5 CDH6 CDH7 CDHR1 CDHR4 CDK14 CDKL5 CEACAM1 CEACAM5 CELF5 CEMIP CEND1 CES1 CFAP57 CFI CGN CGNL1 CHAC1 CHAD CHGA CHKB CHL1 CHN2 CHRD CHRM3 CHST1 CHST6 CIDEC CIMAP3 CISH CKMT1A CLDN2 CLDN4 CLDN7 CLEC2D CLEC2L CLIC3 CLIC6 CLSTN2 CLSTN3 CLTRN CLU CLVS1 CMPK2 CNGB1 CNR1 CNTNAP2 COL11A1 COL12A1 COL21A1 COL22A1 COL26A1 COL3A1 COL4A4 COL5A2 COL9A3 COLEC11 COLGALT2 CORO2A CORO6 COXFA4L3 CP CPA4 CPE CPN1 CPS1 CPT1B CPVL CRACDL CRACR2A CRACR2B CREB3L1 CREB5 CRISPLD1 CRTAC1 CRYBG2 CSAG1 CSDC2 CSF1 CSF2RA CSMD3 CSRNP3 CST1 CST2 CSTA CTNNA2 CTNND2 CTTNBP2 CX3CL1 CXCL1 CXCL12 CXCL8 CXCR4 CXXC4 CYBB CYP19A1 CYP1B1 CYP26A1 CYP27C1 CYP2F1 CYP4F3 CYP7B1 CYRIA DCAF11 DCAF12L2 DCDC2 DCLK1 DCP1B DDX3Y DENND2D DEPTOR DGKA DHRS1 DHRSX DIO2 DIRAS3 DISP2 DLC1 DLGAP1 DLGAP3 DLL4 DMBX1 DNAI3 DNASE1 DOCK8 DOK6 DOK7 DPEP1 DPP4 DPYSL5 DRP2 DSCAML1 DSP DTX1 DUOX1 DUSP6 DYSF EBF3 EBF4 EDA2R EDIL3 EDN3 EFEMP1 EFHD1 EFNB2 EGF EHF EIF1AY ELMO1 ELN EMC9 EMP1 EN1 ENPP4 ENTREP2 EOMES EPAS1 EPB41L3 EPB41L4A EPHA4 EPHA5 EPHB2 EPHB3 EPHB6 EPN3 ESAM ETNPPL ETS2 EVA1A EXOC3L2 EXPH5 F12 F13B F2 F2RL1 F5 F7 FAAH FABP6 FAM110B FAM117A FAM131B FAM133A FAM149A FAM167A FAM167B FAM209B FAM221A FAM227A FAM227B FAM43B FAM78A FAM86B1 FAM9B FASN FBLN2 FBLN5 FBLN7 FBN1 FBXL7 FBXO2 FBXO27 FCGBP FCRLB FER1L6 FES FGB FGF12 FGF17 FGF5 FGFBP1 FGFR2 FHIT FHL1 FHOD3 FILIP1 FKBP7 FLNB FLNC FLRT3 FMN1 FMO5 FNBP4 FOS FOXA3 FOXG1 FOXN4 FOXP1 FOXQ1 FOXS1 FRG1 FRMD3 FRMD4A FRMPD4 FRRS1L FST FSTL4 FXYD7 G0S2 GAB3 GABARAPL1 GABRA2 GABRA3 GABRA5 GABRE GABRQ GAL3ST1 GALNT16 GASK1B GATA2 GATA3 GATA5 GBP1 GCNT1 GDA GDF15 GDPD5 GFAP GFRA1 GGN GIPR GJA3 GJB3 GJB4 GJD3 GLB1L3 GLDN GLI1 GLI3 GLIPR2 GNA15 GNRH1 GPC6 GPR137C GPR162 GPR27 GPR35 GPR37L1 GPRC5A GPRC5B GPX1 GPX2 GREB1 GRHL3 GRID1 GRID2 GRIK2 GSDMB GSN GSPT2 GSTM2 GUCY1A1 GUCY1A2 HACD4 HAO1 HAP1 HCAR1 HDAC5 HDAC9 HEATR5A HES1 HES2 HES4 HES7 HEY2 HHIP HHIPL1 HHIPL2 HLF HMSD HOXB2 HOXB3 HOXB4 HOXC10 HOXC11 HOXC13 HOXD4 HPDL HR HRH2 HS3ST3B1 HS6ST2 HSPA2 HSPA6 HTR1B HTR1F HTRA3 HYAL1 HYAL4 ICAM1 ICAM5 ID1 ID2 ID4 IFFO1 IFI27L1 IFIT1 IFIT2 IFITM1 IGDCC4 IGF2 IGFBP1 IGFBP3 IGFBP4 IGFN1 IGSF11 IL11 IL12A IL15 IL18R1 IL32 IL33R IL34 IL7R INAFM2 IQGAP2 IRF8 IRX2 ISLR2 ITGA10 ITGA11 ITGA2B ITGAL ITGB2 ITGB3 ITGB6 ITGB8 ITGBL1 ITIH2 ITIH5 ITM2A ITPKB ITPR2 JCAD JMJD7-PLA2G4B JPH1 JPH2 JUP KANSL1 KCNA2 KCNB1 KCNE4 KCNG1 KCNIP2 KCNIP3 KCNJ11 KCNJ15 KCNJ16 KCNJ2 KCNJ6 KCNK15 KCNMB4 KCNN1 KCNN2 KCNN4 KCNQ5 KCNU1 KCNV1 KCTD14 KCTD16 KDM5D KHDC4 KHDRBS3 KIAA1549L KIF17 KIF1A KIF21B KIRREL2 KLB KLF8 KLHL3 KLHL30 KLRG2 KRT15 KRT4 KRT83 KRTAP4-1 KSR2 KY L3MBTL1 LAD1 LAMA3 LAMB2 LAMB3 LAMC3 LANCL3 LAYN LCN12 LCN2 LDLRAD4 LENG8 LGR6 LHFPL4 LHX9 LIMA1 LIMS2 LIN7A LINGO2 LIPG LIPH LMOD1 LOXL4 LPAR5 LPCAT2 LPL LRAT LRATD1 LRCH2 LRG1 LRP1 LRRC37A3 LRRC71 LRRCC1 LRRK2 LSAMP LSM14A LTBP1 LUM LYL1 LYNX1 LYPD1 MAF MAGEA12 MAGEA3 MAGEA6 MAL2 MAMDC4 MAN1A1 MAOB MAP2 MAP3K12 MAP6 MARCHF1 MARK1 MATN3 MB MBOAT4 MCC MCF2L MECOM MERTK METRNL MFNG MGAM MGAT3 MGAT5B MILR1 MLXIPL MMP14 MMP16 MMP2 MMP9 MN1 MORC4 MPP1 MPZL3 MRC2 MROH2A MRPL23 MSLN MSRA MST1 MT1A MT1F MTCH2 MTMR8 MUC1 MUC3A MUC5AC MYL9 MYO18A MYO1A MYO7B MYOCD MYPN MZB1 NALF1 NAPEPLD NAPSA NCKAP5 NCMAP NCR3LG1 NEBL NEFL NEK10 NES NETO1 NEURL3 NHERF4 NIBAN1 NID2 NINJ2 NIPSNAP3B NKD1 NKX2-8 NLGN1 NLGN3 NLGN4Y NMU NOL12 NOMO3 NOS1 NOTCH3 NOX1 NOXA1 NPBWR1 NPHS1 NPNT NPTX1 NPY1R NPY2R NPY5R NR1D2 NR1H4 NR3C2 NRG4 NRXN3 NTAN1 NTF4 NTN1 NTN3 NTRK3 NTS NUPR1 NYAP1 NYNRIN OASL OAZ3 ODAD1 OGDHL OGFOD2 OLFML2A OLFML2B OLFML3 OLR1 ONECUT1 OR51E1 OR51E2 OSBPL7 OSCAR OTUB2 OVGP1 OXCT1 OXTR P2RX3 P2RX6 P2RY2 P4HA3 PABPC4L PAK3 PALM2AKAP2 PALMD PANK4 PAPLN PAQR7 PARM1 PARP10 PARP8 PAX7 PBX1 PCDH1 PCDH10 PCDH17 PCDHA10 PCDHA12 PCDHAC1 PCDHGA1 PCDHGA5 PCDHGB5 PCDHGB6 PCK1 PCSK1 PCSK9 PDE10A PDE11A PDE1A PDE3A PDGFB PDK4 PDLIM7 PDZD4 PDZK1 PDZK1IP1 PEAR1 PFDN5 PGBD5 PGM5 PHF1 PHOSPHO1 PIANP PIEZO2 PIK3IP1 PILRB PINX1 PIP PIP5KL1 PITPNM3 PKD1L2 PKDCC PKIB PLA1A PLA2G4B PLA2G4C PLA2R1 PLAAT2 PLAC8 PLBD1 PLCD4 PLCXD1 PLCXD3 PLEKHA4 PLEKHG4B PLEKHH2 PLIN4 PLPP7 PLSCR4 PLXNA2 PLXNA4 PLXNC1 PMEPA1 POU3F3 PPARGC1A PPEF1 PPFIBP2 PPL PPP1R14C PPP1R14D PPP2R2B PPP2R5B PRDM12 PRDM13 PRDX2 PRKCB PRKCG PRKCI PRODH PRODH2 PRR15 PRR15L PRR29 PRR36 PRRT1B PRRT2 PRRX2 PRSS12 PRSS35 PRSS36 PRUNE2 PRXL2B PSAPL1 PSG4 PTAFR PTCHD4 PTGES PTGS2 PTH1R PTHLH PTPRD PTPRG PTPRH PTPRN2 PTPRO PVRIG PXDNL PYCARD QPRT QRFPR RAB17 RAB26 RAB27B RAB37 RAB39A RADX RAET1E RAET1G RAG1 RAP1GAP2 RAPGEF3 RAPGEF5 RARRES1 RASA4B RASAL1 RASGEF1A RASGRF2 RASGRP2 RASGRP3 RASL11A RBFOX3 RBMS3 RBP4 RCOR2 REEP1 RERG RET RFTN1 RGCC RGPD6 RGS2 RHBDL2 RHBG RHOBTB1 RHOD RIC3 RIMS2 RIMS4 RIPPLY3 RNASE1 RNF112 RNF128 RNF144B RNF43 ROS1 RPS4Y1 RRN3 RSAD2 RSPO3 RSRP1 RTN4RL1 RTN4RL2 RUNX1 RUNX2 RXFP4 S100A1 S100A2 SACK1B SALL4 SAMD11 SAMD9 SAMD9L SAT1 SAXO4 SBK2 SCARA5 SCD SCEL SCIN SCN3B SCNN1B SDC2 SDK1 SDK2 SDR42E1 SEC14L2 SEC31B SECTM1 SEMA4G SEPTIN5 SERPINA5 SERPINB11 SERPINB3 SERPINB4 SERPINB7 SERPINB8 SERPINE1 SERPINF1 SERPINI1 SESN3 SETBP1 SFRP4 SFRP5 SGCA SGSM3 SH2D5 SH3BP2 SH3PXD2A SH3TC2 SHC2 SHC4 SHH SHISA9 SHISAL1 SIX2 SIX3 SKIC2 SLC13A2 SLC16A14 SLC16A6 SLC16A7 SLC17A1 SLC17A3 SLC1A3 SLC1A7 SLC22A15 SLC26A6 SLC28A2 SLC34A3 SLC43A1 SLC46A3 SLC4A11 SLC4A4 SLC52A1 SLC52A3 SLC5A5 SLC6A12 SLC6A15 SLC6A16 SLC7A2 SLC7A7 SLC8A1 SLC9A2 SLCO1B1 SLCO2B1 SLCO4C1 SLCO5A1 SLFN5 SLFNL1 SLITRK6 SMAGP SMIM31 SMOC1 SMPDL3B SNAP25 SNCG SNED1 SNTB1 SORBS1 SORBS2 SORCS2 SORL1 SOX13 SOX21 SOX9 SP8 SPARC SPDEF SPOCK1 SPOCK3 SPON2 SPRED3 SPTBN4 SPTLC3 SPTSSB SPX SRGAP3 SSC5D SSPN SSTR5 ST6GALNAC1 ST6GALNAC3 ST8SIA1 STAG3 STARD4 STK32A STON1 STRADA SUCNR1 SULT1A1 SULT1C2 SUSD2 SYK SYNE4 SYNGR3 SYNGR4 SYNRG SYT1 SYT11 SYT14 SYT17 SYT6 SYT9 SYTL5 TAGLN TAT TBC1D2 TBC1D3D TBC1D3L TBX3 TBXA2R TCN1 TCP11L2 TDRD1 TDRD5 TEF TENM3 TENT5B TEX15 TF TFCP2L1 TGFBR3 THRB TIGAR TIGD7 TIMP3 TINAG TINAGL1 TINCR TJP2 TJP3 TLL1 TLR4 TM4SF4 TMEM100 TMEM130 TMEM139 TMEM150B TMEM154 TMEM158 TMEM163 TMEM171 TMEM178B TMEM215 TMEM233 TMEM37 TMEM45B TMEM47 TMEM59L TMPRSS6 TMSB4Y TMT1A TNC TNFAIP6 TNFRSF10C TNFSF10 TNIK TNNC1 TOGARAM2 TOMM5 TOX TP53I11 TP53INP1 TPPP TPPP3 TPSG1 TRABD2B TRHDE TRIB2 TRIM22 TRIM74 TRPA1 TRPM2 TRPM8 TRPS1 TSPAN1 TSPAN7 TSPAN8 TSPYL2 TUBA4B TUBAL3 TUFT1 TYMP UBXN10 UGT1A1 UGT1A3 UGT1A6 UGT1A7 UGT1A9 UGT2B11 UGT2B7 UGT8 UNC13D UNC5D UPK1B UPK3B USH1C USP2 USP9Y UTY VAMP1 VAMP8 VCAN VEGFC VEPH1 VGF VIL1 VSIG1 VTCN1 VTN VWA5A WDR88 WNT5A WNT9A XDH XK XKRX YPEL2 YPEL4 ZDHHC11B ZFC3H1 ZFHX2 ZFP14 ZFP3 ZFP82 ZFPM2 ZFY ZG16B ZHX2 ZNF10 ZNF155 ZNF214 ZNF221 ZNF229 ZNF233 ZNF234 ZNF256 ZNF264 ZNF28 ZNF304 ZNF345 ZNF354C ZNF418 ZNF420 ZNF467 ZNF468 ZNF506 ZNF525 ZNF529 ZNF547 ZNF568 ZNF570 ZNF571 ZNF585A ZNF585B ZNF594 ZNF599 ZNF600 ZNF606 ZNF608 ZNF616 ZNF649 ZNF671 ZNF700 ZNF701 ZNF718 ZNF738 ZNF772 ZNF790 ZNF793 ZNF813 ZNF814 ZNF836 ZNF850 ZNF879 ZNF880 ZSCAN18

Column: mmc4.xlsx-Annotation-Unnamed_11
Genes (1253): A1BG A1CF ABAT ABCA1 ABCA10 ABCA12 ABCA4 ABCB1 ABCB5 ABCB6 ABCG1 ABCG2 ABLIM3 ACADL ACKR3 ACSL5 ACSS3 ACTL8 ACVRL1 ADAM12 ADAMTS12 ADAMTS16 ADAMTS9 ADAMTSL3 ADCY1 ADGRD1 ADGRE1 ADGRE2 ADGRF3 ADGRG1 ADGRG5 ADH1C ADH6 ADIPOR2 ADM2 ADPRH ADRA2A ADRB1 AFAP1L2 AFF3 AGBL2 AGBL3 AGFG2 AGR3 AGT AGTR1 AKAP17A AKAP19 AKR1C4 ALDH1L1 ALDOC ALKBH6 ALS2CL AMN AMOTL1 ANGPTL4 ANK1 ANK3 ANKRD1 ANKRD2 ANKRD22 ANKRD30A ANKRD30B ANKRD33B ANKRD34A ANKRD61 ANO1 ANO9 ANXA10 ANXA8L1 APBB1IP APOD AQP3 AQP7 ARHGAP20 ARHGAP27 ARHGAP31 ARHGAP8 ARHGDIB ARHGEF2 ARHGEF35 ARHGEF4 ARHGEF5 ARHGEF6 ARID3B ARID5B ARL10 ARMCX1 ARRB1 ARSG ARSI ARX ASB14 ASB4 ASNS ASPDH ATOH8 ATP2C2 ATRNL1 AURKC AXIN2 B3GALNT1 B3GNT7 B4GALNT2 BAAT BACC1 BANP BARX1 BATF2 BCAS1 BCL2L11 BCL6 BICDL1 BIN2 BMP2 BMP3 BMP7 BNC1 BNC2 BPIFB1 BRINP1 BTBD7 BTG2 C10orf90 C15orf62 C1GALT1C1L C1orf116 C1orf21 C2CD4C C2orf72 C3orf80 C4BPB C5 C5AR2 C6orf141 C8orf34 C8orf48 C9orf152 CA13 CA2 CA9 CACNA1D CACNG6 CACNG7 CADPS2 CALB2 CALHM2 CAMK2A CAMKK1 CAPN8 CARD14 CARMIL3 CASTOR1 CATSPER1 CAVIN2 CAVIN3 CBLN2 CCDC178 CCDC181 CCDC198 CCDC87 CCL26 CCN2 CCN3 CCN4 CCNB3 CCNG2 CCSER1 CD163L1 CD24 CD302 CD40 CD7 CD82 CDH10 CDH16 CDH17 CDH19 CDH5 CDH6 CDH7 CDHR1 CDHR4 CDK14 CDKL5 CEACAM1 CEACAM5 CELF5 CEMIP CEND1 CES1 CFAP57 CFI CGN CGNL1 CHAC1 CHAD CHGA CHKB CHL1 CHN2 CHRD CHRM3 CHST1 CHST6 CIDEC CIMAP3 CISH CKMT1A CLDN2 CLDN4 CLDN7 CLEC2D CLEC2L CLIC3 CLIC6 CLSTN2 CLSTN3 CLTRN CLU CLVS1 CMPK2 CNGB1 CNR1 CNTNAP2 COL11A1 COL12A1 COL21A1 COL22A1 COL26A1 COL3A1 COL4A4 COL5A2 COL9A3 COLEC11 COLGALT2 CORO2A CORO6 COXFA4L3 CP CPA4 CPE CPN1 CPS1 CPT1B CPVL CRACDL CRACR2A CRACR2B CREB3L1 CREB5 CRISPLD1 CRTAC1 CRYBG2 CSAG1 CSDC2 CSF1 CSF2RA CSMD3 CSRNP3 CST1 CST2 CSTA CTNNA2 CTNND2 CTTNBP2 CX3CL1 CXCL1 CXCL12 CXCL8 CXCR4 CXXC4 CYBB CYP19A1 CYP1B1 CYP26A1 CYP27C1 CYP2F1 CYP4F3 CYP7B1 CYRIA DCAF11 DCAF12L2 DCDC2 DCLK1 DCP1B DDX3Y DENND2D DEPTOR DGKA DHRS1 DHRSX DIO2 DIRAS3 DISP2 DLC1 DLGAP1 DLGAP3 DLL4 DMBX1 DNAI3 DNASE1 DOCK8 DOK6 DOK7 DPEP1 DPP4 DPYSL5 DRP2 DSCAML1 DSP DTX1 DUOX1 DUSP6 DYSF EBF3 EBF4 EDA2R EDIL3 EDN3 EFEMP1 EFHD1 EFNB2 EGF EHF EIF1AY ELMO1 ELN EMC9 EMP1 EN1 ENPP4 ENTREP2 EOMES EPAS1 EPB41L3 EPB41L4A EPHA4 EPHA5 EPHB2 EPHB3 EPHB6 EPN3 ESAM ETNPPL ETS2 EVA1A EXOC3L2 EXPH5 F12 F13B F2 F2RL1 F5 F7 FAAH FABP6 FAM110B FAM117A FAM131B FAM133A FAM149A FAM167A FAM167B FAM209B FAM221A FAM227A FAM227B FAM43B FAM78A FAM86B1 FAM9B FASN FBLN2 FBLN5 FBLN7 FBN1 FBXL7 FBXO2 FBXO27 FCGBP FCRLB FER1L6 FES FGB FGF12 FGF17 FGF5 FGFBP1 FGFR2 FHIT FHL1 FHOD3 FILIP1 FKBP7 FLNB FLNC FLRT3 FMN1 FMO5 FNBP4 FOS FOXA3 FOXG1 FOXN4 FOXP1 FOXQ1 FOXS1 FRG1 FRMD3 FRMD4A FRMPD4 FRRS1L FST FSTL4 FXYD7 G0S2 GAB3 GABARAPL1 GABRA2 GABRA3 GABRA5 GABRE GABRQ GAL3ST1 GALNT16 GASK1B GATA2 GATA3 GATA5 GBP1 GCNT1 GDA GDF15 GDPD5 GFAP GFRA1 GGN GIPR GJA3 GJB3 GJB4 GJD3 GLB1L3 GLDN GLI1 GLI3 GLIPR2 GNA15 GNRH1 GPC6 GPR137C GPR162 GPR27 GPR35 GPR37L1 GPRC5A GPRC5B GPX1 GPX2 GREB1 GRHL3 GRID1 GRID2 GRIK2 GSDMB GSN GSPT2 GSTM2 GUCY1A1 GUCY1A2 HACD4 HAO1 HAP1 HCAR1 HDAC5 HDAC9 HEATR5A HES1 HES2 HES4 HES7 HEY2 HHIP HHIPL1 HHIPL2 HLF HMSD HOXB2 HOXB3 HOXB4 HOXC10 HOXC11 HOXC13 HOXD4 HPDL HR HRH2 HS3ST3B1 HS6ST2 HSPA2 HSPA6 HTR1B HTR1F HTRA3 HYAL1 HYAL4 ICAM1 ICAM5 ID1 ID2 ID4 IFFO1 IFI27L1 IFIT1 IFIT2 IFITM1 IGDCC4 IGF2 IGFBP1 IGFBP3 IGFBP4 IGFN1 IGSF11 IL11 IL12A IL15 IL18R1 IL32 IL33R IL34 IL7R INAFM2 IQGAP2 IRF8 IRX2 ISLR2 ITGA10 ITGA11 ITGA2B ITGAL ITGB2 ITGB3 ITGB6 ITGB8 ITGBL1 ITIH2 ITIH5 ITM2A ITPKB ITPR2 JCAD JMJD7-PLA2G4B JPH1 JPH2 JUP KANSL1 KCNA2 KCNB1 KCNE4 KCNG1 KCNIP2 KCNIP3 KCNJ11 KCNJ15 KCNJ16 KCNJ2 KCNJ6 KCNK15 KCNMB4 KCNN1 KCNN2 KCNN4 KCNQ5 KCNU1 KCNV1 KCTD14 KCTD16 KDM5D KHDC4 KHDRBS3 KIAA1549L KIF17 KIF1A KIF21B KIRREL2 KLB KLF8 KLHL3 KLHL30 KLRG2 KRT15 KRT4 KRT83 KRTAP4-1 KSR2 KY L3MBTL1 LAD1 LAMA3 LAMB2 LAMB3 LAMC3 LANCL3 LAYN LCN12 LCN2 LDLRAD4 LENG8 LGR6 LHFPL4 LHX9 LIMA1 LIMS2 LIN7A LINGO2 LIPG LIPH LMOD1 LOXL4 LPAR5 LPCAT2 LPL LRAT LRATD1 LRCH2 LRG1 LRP1 LRRC37A3 LRRC71 LRRCC1 LRRK2 LSAMP LSM14A LTBP1 LUM LYL1 LYNX1 LYPD1 MAF MAGEA12 MAGEA3 MAGEA6 MAL2 MAMDC4 MAN1A1 MAOB MAP2 MAP3K12 MAP6 MARCHF1 MARK1 MATN3 MB MBOAT4 MCC MCF2L MECOM MERTK METRNL MFNG MGAM MGAT3 MGAT5B MILR1 MLXIPL MMP14 MMP16 MMP2 MMP9 MN1 MORC4 MPHOSPH6 MPP1 MPZL3 MRC2 MROH2A MRPL23 MSLN MSRA MST1 MT1A MT1F MTCH2 MTMR8 MUC1 MUC3A MUC5AC MYL9 MYO18A MYO1A MYO7B MYOCD MYPN MZB1 NALF1 NAPEPLD NAPSA NCKAP5 NCMAP NCR3LG1 NEBL NEFL NEK10 NES NETO1 NEURL3 NHERF4 NIBAN1 NID2 NINJ2 NIPSNAP3B NKD1 NKX2-8 NLGN1 NLGN3 NLGN4Y NMU NOL12 NOMO3 NOS1 NOTCH3 NOX1 NOXA1 NPBWR1 NPHS1 NPNT NPTX1 NPY1R NPY2R NPY5R NR1D2 NR1H4 NR3C2 NRG4 NRXN3 NTAN1 NTF4 NTN1 NTN3 NTRK3 NTS NUPR1 NYAP1 NYNRIN OASL OAZ3 ODAD1 OGDHL OGFOD2 OLFML2A OLFML2B OLFML3 OLR1 ONECUT1 OR51E1 OR51E2 OSBPL7 OSCAR OTUB2 OVGP1 OXCT1 OXTR P2RX3 P2RX6 P2RY2 P4HA3 PABPC4L PAK3 PALM2AKAP2 PALMD PANK4 PAPLN PAQR7 PARM1 PARP10 PARP8 PAX7 PBX1 PCDH1 PCDH10 PCDH17 PCDHA10 PCDHA12 PCDHAC1 PCDHGA1 PCDHGA5 PCDHGB5 PCDHGB6 PCK1 PCSK1 PCSK9 PDE10A PDE11A PDE1A PDE3A PDGFB PDK4 PDLIM7 PDZD4 PDZK1 PDZK1IP1 PEAR1 PFDN5 PGBD5 PGM5 PHF1 PHOSPHO1 PIANP PIEZO2 PIK3IP1 PILRB PINX1 PIP PIP5KL1 PITPNM3 PKD1L2 PKDCC PKIB PLA1A PLA2G4B PLA2G4C PLA2R1 PLAAT2 PLAC8 PLBD1 PLCD4 PLCXD1 PLCXD3 PLEKHA4 PLEKHG4B PLEKHH2 PLIN4 PLPP7 PLSCR4 PLXNA2 PLXNA4 PLXNC1 PMEPA1 POU3F3 PPARGC1A PPEF1 PPFIBP2 PPL PPP1R14C PPP1R14D PPP2R2B PPP2R5B PRDM12 PRDM13 PRDX2 PRKCB PRKCG PRKCI PRODH PRODH2 PRR15 PRR15L PRR29 PRR36 PRRT1B PRRT2 PRRX2 PRSS12 PRSS35 PRSS36 PRUNE2 PRXL2B PSAPL1 PSG4 PTAFR PTCHD4 PTGES PTGS2 PTH1R PTHLH PTPRD PTPRG PTPRH PTPRN2 PTPRO PVRIG PXDNL PYCARD QPRT QRFPR RAB17 RAB26 RAB27B RAB37 RAB39A RADX RAET1E RAET1G RAG1 RAP1GAP2 RAPGEF3 RAPGEF5 RARRES1 RASA4B RASAL1 RASGEF1A RASGRF2 RASGRP2 RASGRP3 RASL11A RBFOX3 RBMS3 RBP4 RCOR2 REEP1 RERG RET RFTN1 RGCC RGPD6 RGS2 RHBDL2 RHBG RHOBTB1 RHOD RIC3 RIMS2 RIMS4 RIPPLY3 RNASE1 RNF112 RNF128 RNF144B RNF43 ROS1 RPS4Y1 RRN3 RSAD2 RSPO3 RSRP1 RTN4RL1 RTN4RL2 RUNX1 RUNX2 RXFP4 S100A1 S100A2 SACK1B SALL4 SAMD11 SAMD9 SAMD9L SAT1 SAXO4 SBK2 SCARA5 SCD SCEL SCIN SCN3B SCNN1B SDC2 SDK1 SDK2 SDR42E1 SEC14L2 SEC31B SECTM1 SEMA4G SEPTIN5 SERPINA5 SERPINB11 SERPINB3 SERPINB4 SERPINB7 SERPINB8 SERPINE1 SERPINF1 SERPINI1 SESN3 SETBP1 SFRP4 SFRP5 SGCA SGSM3 SH2D5 SH3BP2 SH3PXD2A SH3TC2 SHC2 SHC4 SHH SHISA9 SHISAL1 SIX2 SIX3 SKIC2 SLC13A2 SLC16A14 SLC16A6 SLC16A7 SLC17A1 SLC17A3 SLC1A3 SLC1A7 SLC22A15 SLC26A6 SLC28A2 SLC34A3 SLC43A1 SLC46A3 SLC4A11 SLC4A4 SLC52A1 SLC52A3 SLC5A5 SLC6A12 SLC6A15 SLC6A16 SLC7A2 SLC7A7 SLC8A1 SLC9A2 SLCO1B1 SLCO2B1 SLCO4C1 SLCO5A1 SLFN5 SLFNL1 SLITRK6 SMAGP SMIM31 SMOC1 SMPDL3B SNAP25 SNCG SNED1 SNTB1 SORBS1 SORBS2 SORCS2 SORL1 SOX13 SOX21 SOX9 SP8 SPARC SPDEF SPOCK1 SPOCK3 SPON2 SPRED3 SPTBN4 SPTLC3 SPTSSB SPX SRGAP3 SSC5D SSPN SSTR5 ST6GALNAC1 ST6GALNAC3 ST8SIA1 STAG3 STARD4 STK32A STON1 STRADA SUCNR1 SULT1A1 SULT1C2 SUSD2 SYK SYNE4 SYNGR3 SYNGR4 SYNRG SYT1 SYT11 SYT14 SYT17 SYT6 SYT9 SYTL5 TAGLN TAT TBC1D2 TBC1D3D TBC1D3L TBX3 TBXA2R TCN1 TCP11L2 TDRD1 TDRD5 TEF TENM3 TENT5B TEX15 TF TFCP2L1 TGFBR3 THRB TIGAR TIGD7 TIMP3 TINAG TINAGL1 TINCR TJP2 TJP3 TLL1 TLR4 TM4SF4 TMEM100 TMEM130 TMEM139 TMEM150B TMEM154 TMEM158 TMEM163 TMEM171 TMEM178B TMEM215 TMEM233 TMEM37 TMEM45B TMEM47 TMEM59L TMPRSS6 TMSB4Y TMT1A TNC TNFAIP6 TNFRSF10C TNFSF10 TNIK TNNC1 TOGARAM2 TOMM5 TOX TP53I11 TP53INP1 TPPP TPPP3 TPSG1 TRABD2B TRHDE TRIB2 TRIM22 TRIM74 TRPA1 TRPM2 TRPM8 TRPS1 TSPAN1 TSPAN7 TSPAN8 TSPYL2 TUBA4B TUBAL3 TUFT1 TYMP UBXN10 UGT1A1 UGT1A3 UGT1A6 UGT1A7 UGT1A9 UGT2B11 UGT2B7 UGT8 UNC13D UNC5D UPK1B UPK3B USH1C USP2 USP9Y UTY VAMP1 VAMP8 VCAN VEGFC VEPH1 VGF VIL1 VSIG1 VTCN1 VTN VWA5A WDR88 WNT5A WNT9A XDH XK XKRX YPEL2 YPEL4 ZDHHC11B ZFC3H1 ZFHX2 ZFP14 ZFP3 ZFP82 ZFPM2 ZFY ZG16B ZHX2 ZNF10 ZNF155 ZNF214 ZNF221 ZNF229 ZNF233 ZNF234 ZNF256 ZNF264 ZNF28 ZNF304 ZNF345 ZNF354C ZNF418 ZNF420 ZNF467 ZNF468 ZNF506 ZNF525 ZNF529 ZNF547 ZNF568 ZNF570 ZNF571 ZNF585A ZNF585B ZNF594 ZNF599 ZNF600 ZNF606 ZNF608 ZNF616 ZNF649 ZNF671 ZNF700 ZNF701 ZNF718 ZNF738 ZNF772 ZNF790 ZNF793 ZNF813 ZNF814 ZNF836 ZNF850 ZNF879 ZNF880 ZSCAN18

Column: mmc5.xlsx-Annotation-Unnamed_1; mmc5.xlsx-Annotation-Unnamed_11
Caption: BioProject database under accession number PRJNA841835. Additional Supplemental Items (Tables S1, S2, S3 and **S4**)  Table S4. Metascape analysis of DEGs in common with SARS-CoV-2-regulated genes in A549-ACE2 cells and COVID-19 lung biopsies, related to Figure 8
Genes (340): ABAT ABCA12 ABCB6 ABCG2 ADAM12 ADAMTS12 ADAMTS9 ADRA2A AGBL2 AGBL3 AGFG2 AKAP17A AKAP19 AKR1C4 ALDOC AMOTL1 ANGPTL4 ANK1 ANK3 ANKRD22 ANKRD33B ANO9 APBB1IP ARHGAP31 ARHGDIB ARHGEF5 ARID3B ARRB1 AXIN2 B3GNT7 BAAT BANP BATF2 BCAS1 BCL6 BIN2 BMP2 BTG2 C5 C6orf141 CA2 CACNG7 CALHM2 CAMKK1 CCL26 CD82 CDH10 CDH17 CEACAM1 CELF5 CES1 CFI CGNL1 CHL1 CLDN2 CLIC3 CLU CMPK2 COL11A1 COL12A1 COL21A1 COL5A2 COLEC11 COXFA4L3 CPA4 CPE CPS1 CREB5 CSF1 CSF2RA CST1 CSTA CX3CL1 CXCL1 CYBB CYP19A1 CYP4F3 CYP7B1 DCDC2 DDX3Y DOCK8 DPYSL5 DUSP6 EDA2R EHF EMC9 EMP1 ENTREP2 EPAS1 EPHA4 EXOC3L2 EXPH5 F12 F5 FAM149A FASN FBN1 FBXL7 FCGBP FES FGF12 FHOD3 FLNC FMO5 FNBP4 FOS FOXA3 FOXP1 FRMD4A FST G0S2 GABRE GATA2 GATA3 GBP1 GDF15 GDPD5 GIPR GLDN GLIPR2 GNRH1 GPRC5B GPX1 GPX2 GRHL3 HCAR1 HDAC9 HEATR5A HES1 HES4 HES7 HOXB3 HOXC10 HS3ST3B1 HSPA2 HSPA6 ICAM1 ICAM5 ID2 ID4 IFFO1 IFIT1 IFIT2 IFITM1 IGDCC4 IL11 IL12A IL15 IQGAP2 ITGA10 ITGA11 ITGB3 ITM2A ITPKB JUP KANSL1 KCNJ16 KCNJ2 KCNN1 KHDRBS3 KIAA1549L KIRREL2 KLHL3 KRT4 LCN2 LDLRAD4 LOXL4 LPCAT2 LRRC37A3 LRRK2 LSAMP LYNX1 MAF MATN3 MCF2L MFNG MGAM MILR1 MRPL23 MST1 MYL9 NEBL NEFL NES NEURL3 NOMO3 NOTCH3 NPHS1 NPNT NPTX1 NR1D2 NR1H4 NRG4 NRXN3 NTRK3 NUPR1 OASL ODAD1 OLFML2A OLR1 OVGP1 OXCT1 PANK4 PARM1 PARP10 PARP8 PAX7 PCDH1 PCDHA12 PCDHAC1 PCK1 PCSK9 PDE10A PDGFB PDK4 PDZK1 PGM5 PHF1 PIEZO2 PIK3IP1 PILRB PITPNM3 PKIB PLA2G4C PLAC8 PLBD1 PLCXD3 PLEKHA4 PLXNA2 PLXNA4 PMEPA1 PPARGC1A PPFIBP2 PPP2R5B PRODH PTGS2 PTPRG RAB26 RAB37 RAPGEF3 RASGEF1A RASGRF2 RASGRP3 RASL11A RBP4 RERG RNF112 ROS1 RSAD2 RTN4RL1 RUNX1 RUNX2 S100A2 SALL4 SAMD9 SAMD9L SAT1 SCARA5 SCD SCIN SEC31B SECTM1 SEMA4G SERPINI1 SESN3 SFRP4 SGCA SGSM3 SH2D5 SHC2 SKIC2 SLC16A14 SLC26A6 SLC43A1 SLC46A3 SLC6A12 SLC6A15 SLC7A2 SLC7A7 SLCO2B1 SLCO5A1 SMPDL3B SNAP25 SNED1 SORL1 SOX9 SPRED3 SULT1A1 SUSD2 SYT11 TBC1D2 TBX3 TCN1 TCP11L2 TEF TENM3 TF THRB TIMP3 TMEM154 TMEM158 TMEM178B TMEM37 TNFAIP6 TNFSF10 TNIK TNNC1 TP53I11 TPPP3 TRIB2 TRIM22 TRPA1 TSPAN1 TSPAN7 TSPAN8 TUFT1 TYMP UPK3B USH1C USP9Y UTY VAMP8 VCAN VTN ZFC3H1 ZFP82 ZFY ZHX2 ZNF10 ZNF155 ZNF234 ZNF264 ZNF420 ZNF467 ZNF529 ZNF547 ZNF585B ZNF700 ZNF814 ZSCAN18

Column: mmc3.xlsx-diff_ORF7b_FC_2-Table_S2_Differential_expression_analysis_of_A549-ORF7b_vs_A549_cells_related_to_Figure_3_and_Figure_S2
Caption: in the NCBI BioProject database under accession number PRJNA841835. Additional Supplemental Items (Tables S1, **S2**)  Table S2. Differential expression analysis of A549-ORF7b vs A549 cells, related to Figure 3 and Figure S2
Genes (866): A1CF ABAT ABCA10 ABCA4 ABCB1 ABCB5 ABCG2 ACADL ACSL5 ACTL8 ACVRL1 ADAM12 ADAMTS12 ADAMTS16 ADAMTS9 ADAMTSL3 ADGRE1 ADGRG1 ADH1C ADH6 ADIPOR2 ADM2 ADPRH ADRA2A ADRB1 AFAP1L2 AFF3 AGR3 AGTR1 AKAP17A AKAP19 AKR1C4 ALDH1L1 AMN ANGPTL4 ANK1 ANKRD1 ANKRD2 ANKRD22 ANKRD30A ANKRD30B ANO1 ANO9 ANXA10 ANXA8L1 APBB1IP APOD ARHGAP20 ARHGAP27 ARHGAP31 ARHGDIB ARHGEF35 ARHGEF5 ARHGEF6 ARID3B ARID5B ARL10 ARMCX1 ARSG ARX ASB4 ATOH8 ATP2C2 ATRNL1 AXIN2 B3GALNT1 B3GNT7 B4GALNT2 BAAT BANP BARX1 BCAS1 BICDL1 BIN2 BMP2 BMP3 BMP7 BNC1 BTBD7 C10orf90 C15orf62 C1GALT1C1L C1orf116 C2CD4C C2orf72 C3orf80 C4BPB C5 C5AR2 C6orf141 C8orf34 C8orf48 CA13 CA2 CA9 CACNA1D CACNG7 CADPS2 CALB2 CALHM2 CAMKK1 CAPN8 CASTOR1 CATSPER1 CAVIN2 CAVIN3 CBLN2 CCDC181 CCDC198 CCDC92B CCL26 CCN2 CCN3 CCN4 CCSER1 CD163L1 CD24 CD302 CD40 CDH10 CDH16 CDH19 CDH5 CDH6 CDH7 CDHR1 CDK14 CDKL5 CEACAM5 CES1 CFI CGN CGNL1 CHAC1 CHD9NB CHKB CHL1 CHRM3 CHST1 CIMAP3 CKMT1A CLDN2 CLEC2L CLIC3 CLSTN2 CLSTN3 CLTRN CLVS1 CMPK2 CNGB1 CNR1 CNTNAP2 COL11A1 COL12A1 COL21A1 COL22A1 COL26A1 COL3A1 COL4A4 COL5A2 COLEC11 COLGALT2 CORO2A COXFA4L3 CPA4 CPE CPN1 CPS1 CPVL CRACDL CRACR2A CRACR2B CREB3L1 CREB5 CRISPLD1 CRYBG2 CSAG1 CSDC2 CSF1 CSF2RA CSRNP3 CST1 CST2 CTNNA2 CTNND2 CTTNBP2 CX3CL1 CXCL1 CXCL8 CXCR4 CXXC4 CYBB CYP1B1 CYP26A1 CYP27C1 CYP2F1 CYRIA DCAF11 DCAF12L2 DCLK1 DCP1B DDX3Y DENND2D DHRS1 DHRSX DIO2 DIRAS3 DISP2 DLC1 DLGAP1 DLGAP3 DLL4 DMBX1 DOK6 DPP4 DSCAML1 DTX1 DYSF EDIL3 EDN3 EFEMP1 EFHD1 EFNB2 EHF EIF1AY ELMO1 EMC9 ENTREP2 EOMES EPB41L3 EPHA4 EPHA5 EPHB6 ESAM ETNPPL ETS2 EVA1A EXOC3L2 F13B F2 F5 F7 FAAH FABP6 FAM110B FAM117A FAM131B FAM133A FAM149A FAM167B FAM209B FAM43B FAM78A FAM86B1 FAM9B FASN FBLN2 FBLN7 FBXL7 FBXO2 FCRLB FES FGB FGF12 FGF5 FGFR2 FHIT FHL1 FHOD3 FKBP7 FLNC FNBP4 FOS FOXG1 FOXN4 FOXQ1 FOXS1 FRG1 FRMD3 FRMD4A FRMPD4 FRRS1L FST FSTL4 G0S2 GAB3 GABRA2 GABRA3 GABRQ GALNT16 GASK1B GATA2 GATA3 GATA5 GCNT1 GDPD5 GFAP GFRA1 GJA3 GJB3 GLI1 GLI3 GNA15 GPC6 GPR137C GPR35 GPRC5A GPRC5B GRHL3 GRIK2 GSDMB GSPT2 GSTM2 GUCY1A1 GUCY1A2 HACD4 HAO1 HAP1 HCAR1 HDAC9 HES1 HEY2 HHIP HHIPL1 HLF HMSD HOXB2 HOXB4 HOXC11 HOXC13 HOXD4 HR HRH2 HS3ST3B1 HS6ST2 HSPA6 HTR1F HTRA3 HYAL1 HYAL4 ICAM1 ICAM5 ID1 ID2 IFI27L1 IFIT1 IFITM1 IGDCC4 IGF2 IGFBP1 IGFBP3 IGFN1 IGSF11 IL15 IL18R1 IL33R IL34 IL7R IQGAP2 ISLR2 ITGA10 ITGA11 ITGA2B ITGAL ITGB3 ITGB6 ITGBL1 ITIH2 ITIH5 ITM2A ITPKB ITPR2 JCAD JPH1 JPH2 JUP KANSL1 KCNB1 KCNE4 KCNG1 KCNJ15 KCNJ16 KCNJ2 KCNJ6 KCNK15 KCNQ5 KCNU1 KCNV1 KCTD14 KCTD16 KDM5D KHDC4 KIAA1549L KIF17 KIF1A KIRREL2 KLB KLF8 KLRG2 KRT4 KSR2 L3MBTL1 LAD1 LAMC3 LANCL3 LAYN LCN12 LDLRAD4 LGR6 LHFPL4 LHX9 LIMS2 LIN7A LINGO2 LIPG LIPH LMOD1 LOC122319436 LOXL4 LPAR5 LPCAT2 LRAT LRATD1 LRCH2 LRRC37A3 LRRC71 LRRCC1 LSAMP LTBP1 LUM LYL1 LYNX1 LYPD1 MAF MAGEA12 MAGEA3 MAGEA6 MAL2 MAMDC4 MAN1A1 MAOB MAP6 MARK1 MATN3 MB MBOAT4 MCC MECOM MFNG MGAM MGAT5B MLXIPL MMP16 MMP2 MORC4 MPP1 MPZL3 MROH2A MRPL23 MSLN MSRA MST1 MT1A MT1F MTCH2 MUC3A MUC5AC MYL9 MYO7B MYOCD MYPN NALF1 NAPEPLD NCKAP5 NCR3LG1 NEFL NEK10 NEURL3 NHERF4 NIBAN1 NID2 NKD1 NKX2-8 NLGN4Y NOS1 NOX1 NPBWR1 NPHS1 NPNT NPTX1 NPY1R NPY5R NR1D2 NR1H4 NR3C2 NRXN3 NTN1 NTN3 NTRK3 NTS NUPR1 NYAP1 OLFML2A OLFML2B OLFML3 ONECUT1 OR51E1 OR51E2 OSCAR OVGP1 OXCT1 OXTR P2RX3 P2RY2 PABPC4L PAK3 PALMD PALS2 PANK4 PAPLN PAQR7 PARM1 PARP10 PARP8 PAX7 PBX1 PCDH10 PCDH17 PCDHGA5 PCDHGB5 PCK1 PCSK1 PCSK9 PDE1A PDE3A PDGFB PDK4 PDZD4 PDZK1 PDZK1IP1 PEAR1 PGM5 PHF1 PHOSPHO1 PIANP PIEZO2 PINX1 PIP PITPNM3 PKD1L2 PKDCC PKIB PLA2G4B PLA2G4C PLA2R1 PLAC8 PLBD1 PLCXD1 PLEKHG4B PLPP7 PLXNA4 PLXNC1 POU3F3 PPARGC1A PPFIBP2 PPP2R2B PRDM12 PRDM13 PRDX2 PRKCB PRODH2 PRR15 PRR15L PRR29 PRRX2 PRSS12 PRSS35 PRUNE2 PRXL2B PSAPL1 PSG4 PTCHD4 PTGES PTGS2 PTH1R PTHLH PTPRD PTPRG PTPRN2 PTPRO PVRIG PYCARD QPRT RAB17 RAB26 RAB27B RAB37 RAB39A RADX RAET1E RAET1G RAPGEF5 RARRES1 RASGEF1A RASGRP3 RBMS3 RBP4 RERG RET RGPD6 RGS2 RHBDL2 RHOBTB1 RHOD RIC3 RIMS2 RIMS4 RIPPLY3 RNASE1 RNF112 RNF128 RNF144B RNF43 RPS4Y1 RRN3 RSAD2 RSPO3 RSRP1 RTN4RL1 RTN4RL2 RUNX1 S100A2 SACK1B SALL4 SAMD11 SAMD9 SAMD9L SCARA5 SCD SCEL SCIN SCN3B SCNN1B SDC2 SDK1 SDR42E1 SECTM1 SEMA4G SEPTIN5 SERPINA5 SERPINB11 SERPINB3 SERPINB4 SERPINB7 SERPINB8 SERPINF1 SERPINI1 SESN3 SGSM3 SH2D5 SH3TC2 SHC2 SHC4 SHH SHISA9 SHISAL1 SIX2 SIX3 SKIC2 SLC16A14 SLC16A6 SLC16A7 SLC1A3 SLC26A6 SLC34A3 SLC43A1 SLC46A3 SLC4A11 SLC4A4 SLC52A1 SLC52A3 SLC5A5 SLC6A12 SLC6A15 SLC7A2 SLC7A7 SLC8A1 SLC9A2 SLCO2B1 SLCO4C1 SLCO5A1 SLFNL1 SMAGP SMIM31 SMOC1 SMPDL3B SNCG SNED1 SNTB1 SORBS1 SORBS2 SORCS2 SOX21 SOX9 SP8 SPARC SPOCK1 SPOCK3 SPTLC3 SPTSSB SPX SRGAP3 SSC5D SSPN SSTR5 ST6GALNAC1 ST6GALNAC3 ST8SIA1 STARD4 STK32A STON1 SUCNR1 SULT1A1 SULT1C2 SUSD2 SYK SYNGR3 SYNGR4 SYT1 SYT11 SYT14 SYT6 SYTL5 TAGLN TAT TBC1D2 TBC1D3D TBC1D3L TBX3 TBXA2R TCN1 TDRD5 TEF TENM3 TENT5B TEX15 TF THRB TIMP3 TINAG TINAGL1 TINCR TJP2 TLL1 TLR4 TM4SF4 TMEM100 TMEM130 TMEM150B TMEM171 TMEM178B TMEM215 TMEM233 TMEM37 TMEM47 TMEM59L TMSB4Y TMT1A TNC TNFAIP6 TNFRSF10C TNIK TNNC1 TOX TPPP TPPP3 TPSG1 TRHDE TRIB2 TRIM74 TRPA1 TRPM2 TRPS1 TSPAN7 TSPAN8 TSPYL2 TUBA4B TUBAL3 TUFT1 UBXN10 UGT1A1 UGT1A6 UGT1A7 UGT1A9 UGT2B11 UGT2B7 UGT8 UNC13D UNC5D UPK1B UPK3B USP2 USP9Y UTY VAMP1 VAMP8 VCAN VEGFC VEPH1 VGF VIL1 VSIG1 VTN WDR88 WNT5A WNT9A XDH XK XKRX ZFHX2 ZFP14 ZFP3 ZFP82 ZFY ZHX2 ZNF10 ZNF155 ZNF214 ZNF221 ZNF229 ZNF233 ZNF234 ZNF256 ZNF28 ZNF304 ZNF345 ZNF354C ZNF418 ZNF420 ZNF468 ZNF506 ZNF525 ZNF529 ZNF547 ZNF568 ZNF570 ZNF571 ZNF585A ZNF585B ZNF600 ZNF608 ZNF616 ZNF649 ZNF671 ZNF700 ZNF718 ZNF738 ZNF772 ZNF790 ZNF793 ZNF813 ZNF836 ZNF850 ZNF879 ZNF880 ZSCAN18
